Source: Rummagene, which extracts columns of genes from supplementary tables. Genes are given as human symbols even where the study used another organism, and not in the table's order.

Genes (45): ACTG2, ADAMTS14, ADAMTS16, AKR1B10, ANGPTL4, ANKRD1, AQP1, C3orf80, CA2, CNIH3, CNN1, COMP, DKK2, DSP, E2F7, EGR2, EXTL1, F2R, F2RL1, GJB2, GREM1, HBEGF, HECW2, HHIP, HOPX, IGFBP2, ITGA2, KCNS3, LZTS1, MMP11, NES, NPTX1, NTM, RASSF2, RCAN2, RGS4, SLC14A1, SYT7, SYTL5, TAGLN, TIMP3, TNFRSF12A, TSLP, USP44, WNT7B
Column: 41419_2021_4398_MOESM8_ESM.docx-0-Gene_symbol
Caption: Among the 1671 significantly differentially expressed genes (DEG), there were 648 upregulated genes and 10**2**  Sup. table 2

Genes (44): ABCC6, ADAMTS1, ADAMTS15, ADAMTS5, ADAMTS6, BST2, CA9, CCDC69, CCL8, CD14, CDON, CLMN, COXFA4L2, CYSLTR2, FAIM2, FZD4, G0S2, GAB2, GALNT15, HAPLN1, HPD, HR, HSD11B2, HTRA3, ITGB8, LCNL1, MAGED4B, MMP28, NPR3, PDE10A, PPFIA4, PPL, PTPN5, PTPRQ, RAB20, SLC16A10, STAR, TNNT3, TSPOAP1, TTLL6, WDR86, WNT2B, XPNPEP2, ZNF467
Column: 41419_2021_4398_MOESM9_ESM.docx-0-Gene_symbol
Caption: Among the 1671 significantly differentially expressed genes (DEG), there were 648 upregulated genes and 102**3**  Sup. table 3

Genes (7): GAPDH, IL10, IL11, IL13, IL4, NTF3, VEGFA
Column: 41419_2021_Article_4398.nxml--Genes_for_mRNA
Caption: collected, normalized, and analyzed using 2−△△Ct method. The designed primers were listed in Table **1**  The prime sequences for RT-PCRVEGFNT-3IL-4IL-10IL-11IL-13GAPDH

Paper: PMC8606575
